Source: Rummagene, which extracts columns of genes from supplementary tables. Genes are given as human symbols even where the study used another organism, and not in the table's order.

Genes (19): RPS15, RPS17, RPS5, RPS28, RPS25, RPS16, RPS29, RPS21, RPS26, HTR1E, RPS24, RPS20, RPS18, RPS13, RPS27, FAU, PSMD1, RPS19, RPS23
Column: ppa-13-2047.nxml--No
Caption: the parent groups, the ratio of female-to-male was 28:22 in G3 and that in G**4**  Q-Set 2 and Their Corresponding Rank Values for Three Factors G3 (CLP Patients’ Parents) and G4 (NON-CLP patients’ Parents)1S1S2S3S4S5S6S7S8S9S10S11S12S13S14S15S16S17S18S19S20S21S22S23S24S25S26S27S28S29S30S31S32S33S34S35S36

Paper: PMC6902877
